Paper: PMC12697998
Gene lists read by software from the paper's tables and supplementary files (Rummagene). Names were converted to human gene symbols, whatever the organism studied; row order is not kept.

Column: ppat.1013765.s024.docx-0-primer
Genes (21): NSUN2 CEBPD MFGE8 FTH1 BCL9L IL6 DIDO1 DUSP4 TRDMT1 EFHD2 IRF3 FOXD1 DUSP5 NFKBIB GADD45B NLRP14 MCL1 ISG15 PSMA7 MAVS GAPDH
